Paper: PMC5103168
Gene lists read by software from the paper's tables and supplementary files (Rummagene). Names were converted to human gene symbols, whatever the organism studied; row order is not kept.

Column: JNE-28-0-s001.docx-5-a_Hippocampus_2
Caption: Table S1 TopHat arguments that were deviated from the default settings in the final alignment of the RNA‐seq quail reads to the chicken reference genome. Table S2 The assignment of a particular gene to one of the four behavioural categories was established by filtering the data according to the assignment of specific vector analysis classes within each vector analysis performed (as shown in Fig. 1 and Fig. 2 in the Materials and methods). Table S3 Alignment basic statistics across the three biological replicates in each treatment [pre‐natal and post‐natal control birds (CC), pre‐natal B‐treated (single injection of corticosterone) and post‐natal control birds (BC), pre‐natal control and post‐natal B‐treated birds (CB), pre‐natal B treated and post‐natal B treated birds (BB)] in the (a) hippocampus and (b) hypothalamus. Table S4 Top 20 up‐ or down‐regulated significant transcripts (false discovery rate ≤ 0.10; highlighted below in red and green, respectively) across the pairwise contrasts in the (a) hippocampus and (b) hypothalamus. Table S5 List of down‐ and up‐regulated genes (highlighted in green and red, respectively; Ensembl IDs are in ascending order) that met the behavioural filtering categories in the (a) hippocampus and (b) hypothalamus. Table S6 Lists of down‐ and up‐regulated genes (highlighted in green and red, respectively) in the (a) hippocampus and (b) hypothalamus submitted to ingenuity pathway analysis (IPA) after filtering the vector analysis data according to the behavioural categories. Fig S1 Average Illumina quality Phred scores and their corresponding standard deviations (i.e. ‘SD’ in the legend, estimate of the error score) in each cycle per base‐call along the 76 base reads in the (a) hippocampus (n = 12) and (b) hypothalamus (n = 12) across the three pooled biological replicates (repl 1, repl 2 and repl 3) in each experimental treatment group [pre‐natal and post‐natal control birds (CC), pre‐natal B‐treated (single injection of corticosterone) and post‐natal control birds (BC), pre‐natal control and post‐natal B‐treated birds (CB), pre‐natal B treated and post‐natal B treated birds (BB)]. Fig S2 Principal component analysis (PCA) plot of all RNA‐seq sample (n = 24) using the RNA‐seq normalised counts [log2 (normalised count + 32)]. Fig S3 Principal component analysis (PCA) plots of RNA‐seq samples using normalised counts [log2 (normalised count + 32)] in the (a) hippocampal samples (n = 12) and (b) hypothalamic samples (n = 12). Fig S4 Graphical representation of vector analyses (full details on the two analyses in Fig. 1; see also Materials and methods) in the (a) hippocampus and (b) hypothalamus before partitioning and filtering the data according to specific gene behavioural categories (for full details, Materials and methods). Fig S5 Expression values for the genes transthyretin (TTR); superoxide dismutase extracellular 3 (SOD3); and guanine nucleotide binding protein (G‐protein), Gamma 11 (GNG11) from qPCR and RNA‐seq [...]
Genes (60): AGRN, ALK, ANOS1, ARHGAP15, ATP7B, BDNF, C21orf58, CA3, CACNA2D3, CADPS2, CDH22, CDH6, CEMIP, CHODL, CLDN19, CNTN4, COL14A1, COL4A3, FOLR1, GLRA3, GRIP2, HKDC1, IGDCC4, IQGAP2, KCNH5, KCNJ13, KL, LRP2, LUZP2, MEIS2, MMEL1, MYO7A, NEUROD6, NPR3, NR3C2, OSTN, PDZD2, PRDM16, RHPN2, SFRP1, SLC13A1, SLC15A1, SLC24A3, SLC26A9, SLC4A11, SLC6A11, SLC6A20, SLCO1C1, STEAP1, TACR1, TENT5A, TIMP3, TP73, TYRP1, UROC1, VIPR1, VWA2, WFIKKN2, ZFHX3, ZFHX4

Column: JNE-28-0-s001.docx-6-Symbol
Genes (60): ADAM8, ADORA1, ALDH1A2, ANTXR1, ARHGEF6, ARPP21, BHLHE40, CDHR2, CNKSR2, COL4A2, COL9A1, CRHR2, CRTAC1, CYP27A1, DACH2, DCBLD1, DCLK3, DGKI, EMX1, EPHA3, FBXO34, FILIP1L, GABRA5, GPR22, GRIN2A, HTR1D, HTR3A, IRAG2, KCNJ4, KCNS1, KCNS2, KCTD16, LMO7, LRRK1, MPPED1, MRAS, NEUROD6, NGEF, NTN4, PCDH8, PIK3R6, PLXDC1, RASD2, RASL11B, RASL12, RGS12, SATB1, SATB2, SEMA5A, SH3RF2, SIDT1, SLC60A1, SPTBN5, SSTR5, ST8SIA6, TBC1D30, TFAP2D, TMEM233, TYRO3, ZBTB18
